Gene lists read by software from the paper's tables and supplementary files (Rummagene). Names were converted to human gene symbols, whatever the organism studied; row order is not kept.

Genes (33): AMBRA1 ATG10 ATG101 ATG12 ATG13 ATG14 ATG16L1 ATG16L2 ATG2B ATG3 ATG4A ATG4B ATG4C ATG4D ATG5 ATG7 ATG9A ATG9B CERKL DEPP1 DRAM1 DRAM2 EI24 ELAPOR1 ELAPOR2 EPG5 FYCO1 NBR1 RUBCN RUBCNL SQSTM1 ULK1 ULK2
Column: pone.0341357.s006.pdf-0-ATG2A

Paper: PMC12843558
